Gene lists read by software from the paper's tables and supplementary files (Rummagene). Names were converted to human gene symbols, whatever the organism studied; row order is not kept.

Genes (685): SLC5A3, TMEM158, NAGA, PRRG1, PNN, PRLR, LRRFIP2, CAMK2D, SUPT16H, CAND1, FSTL1, ALDH1L2, TMED10, PTAR1, MED28, GLUL, NFKBIZ, CUL4A, PRICKLE1, NPAS2, SNCAIP, C11orf68, ADHFE1, SOD2, THAP12, SLC20A1, DDIT4, KLHDC10, TBL1XR1, RABGGTB, HNRNPDL, SMG1, RFLNB, CHAC1, CARD8, ERAP1, ARSB, C2CD3, EXOSC6, PHC2, DHFR, METRNL, PBX1, SPIN3, KCNG1, SPP1, DET1, FUBP1, GMEB1, NAP1L1, UBAP1, SDE2, FTH1, PTPN18, RING1, SLC44A1, TNIP1, MXI1, AGPS, NAF1, ACO2, TRIM8, NAPG, SIX4, NCK1, PPP2R1B, SLC4A5, VIM, CUL3, EXO1, BTN3A3, TMEM45A, SEC61A2, RNF38, CAPZA1, WARS1, GPAM, BCCIP, NT5E, NID1, CXCL1, PIK3C2A, CILK1, TGFB2, CDKN1B, EMP2, HEATR5B, ETF1, CFL2, BRWD1, IFT25, UBE2W, DTNA, PCK2, NHLRC3, AVL9, CLIC4, LPCAT3, ATP2B4, RCAN3, ACER3, TCF4, CEP19, CNRIP1, ME1, TLE4, CXCL8, SLC35F5, TAF15, TM9SF3, KLHL27, HEY1, SLC1A3, CALU, PHGDH, PDE4DIP, SPRED1, PSME3, VDR, ABI2, NDE1, PTX3, TGM2, MKX, TLE1, TIFA, PHLDA1, PPP6C, EIF1AX, ANTXR1, LPAR3, SERPINE2, DCDC2, RELA, TIGD1, SPRY2, RFFL, TTC9, MOSMO, XIAP, USP46, PRKAA2, AIG1, AHNAK, LOXL2, CDCP1, NUDCD3, SEL1L, SIRPB1, CSTF3, QTRT2, TUBE1, DNAAF4, SLC35A5, LUC7L2, PLEC, ARMC9, EXTL2, ZFAND5, NOTCH2, PHTF1, MIMS2, MTHFS, IFT57, EIF4A1, IQCK, TARS1, PATJ, USP15, ST8SIA1, MICALL1, GJC1, ITPRID2, SORBS1, NAV1, DYNLL2, CASP1, UNC119B, ASPH, KIRREL1, NDUFB2, IL1RAP, RAF1, SLAIN2, HIPK1, LIMD1, OSBPL1A, TIMM50, GFOD1, NMNAT2, SLC25A15, PLOD1, IL1B, LAMB3, TRIM25, MRTFB, GBP3, TM4SF1, CMTM7, DNAH5, NUFIP2, RANBP10, ANKRD28, RPS24, BMERB1, GLA, KMT5A, SLC7A2, MOB1A, ARL4C, ALOX5AP, PAPPA, CMTR2, FBXW2, DIXDC1, PYGO1, DOCK4, KCTD12, RABIF, FN1, RSU1, BTN3A1, SUSD6, UQCRC2, SLC44A5, TBCD, YARS1, HSPA9, APLP2, CHML, ITCH, FAM174A, GLYR1, LITAF, PNPLA3, ADAMTS6, BAG4, PRR16, RPS23, SHMT2, ARHGDIA, MORN2, ABHD13, SLC19A2, MED12L, TRMT61B, NQO1, RBM25, SLC4A8, LRPPRC, CALM1, EHD1, GRB10, CFAP54, MYLIP, SPATS2L, RAB3IP, PPP2R5C, GALNT7, RUNX2, EHD4, R3HDM2, KANK2, ZNF426, TRIM23, SRI, FAM161A, SH3D19, PARP8, RRM2, INTS6, FAM13A, ASNS, RAD51B, COXFA4, CHST14, NRP2, MRPS35, VEGFC, TRMT13, CBX3, SPX, DAZAP2, DTX3L, NUCKS1, IRS1, MBP, TFRC, ICAM1, AK5, VMP1, EPHA4, SMC2, AFDN, GID4, CBS, NFIA, WASF3, GFPT2, COL27A1, ZNF419, ASS1, NUPR1, APOL3, ZC3H12C, MGLL, DPP4, AGO1, DZANK1, IGFBP3, EPHB1, FAM241A, RNF149, TSPAN6, YRDC, PHF20L1, SLC1A4, SOCS7, LIFR, MARK1, GPR161, VLDLR, SF1, RNF114, SKP1, EIF1, GSPT1, ERP44, HSPA13, FAM216A, TCF19, OGT, SLC4A7, GREM1, VGLL4, GBP1, PAK1, DCTN1, PRKD3, ZBED4, UBLCP1, COL5A2, ADAMTSL1, CEP120, PRKAA1, GCA, POLR1E, IL7, TP53INP1, ZNF791, CCN6, NIN, CCRL2, DLG1, RWDD2B, YIPF5, YOD1, RNFT1, POGLUT1, TAP2, ZMYM2, BTN3A2, BLTP3A, STRN3, EMP1, RBSN, DNAJB5, CREM, KLF3, CCDC92, POLE4, FMNL3, EPB41L1, SOCS4, PXK, ST6GAL1, SFRP1, TGIF2, BACE1, POLA1, C9orf85, TMEM41B, SERPINH1, ACSL1, SLC71A2, CXCL2, MAT2A, CDC42EP3, LYPLA1, SOS2, THBS1, LYSMD3, DACT1, SPON1, DPYSL3, HK2, KBTBD2, KDM7A, DDX21, CACUL1, BMP2, ATXN3, PIK3CB, TCF7L2, PAX6, CDK6, PMEPA1, COG2, TMEM68, PICALM, POLE3, CDS2, PLOD2, FAM107B, ATG7, ZFHX4, GXYLT2, TAF4B, PAPSS2, PRTG, TMEM267, QKI, H6PD, TRIM52, PPM1A, KLF4, RAB3B, PLPP3, MED25, G6PC3, RYK, FMR1, ADAM19, DCAF17, TIMP3, SCARB2, TRIM14, MMP14, PPP2R2D, EVI2A, PWP1, CLEC11A, GATC, CD109, RUFY2, CTPS2, RNF5, USF3, BRD3OS, SNX13, APOL6, OGA, PAPPA2, GLT8D2, SAV1, FGFR1, NRP1, IPO7, TMEM183A, ZFC3H1, SYNE3, EXOSC2, THBD, CTDSP2, TGFA, TFDP1, PDPN, ANKRD50, IFI44, LRRC37B, FAM217B, COL13A1, ERCC1, TFPI, SLC30A7, C11orf24, CEP89, SLC39A11, ADO, ZC3H13, PIK3CG, MTSS1, ATP8B1, GLO1, MTMR1, FAM168B, CUL5, G3BP2, SMAGP, ERI2, PAK3, RGS3, TGFBR2, UQCC1, DYNLT2, INPP5B, PLAAT3, PAX8, UBE2D1, TSPYL1, ARF4, ZFP36L2, CRTAP, DESI1, UBE2J1, NDC1, AKAP12, EGFR, HAUS6, ELF4, PDE5A, YBEY, WIPI1, NCEH1, GRPEL2, RPL37A, PSAT1, EZH2, FRMD6, CAV1, RAB11FIP5, PDE4D, KDM5B, CTDSPL, PBRM1, TIPARP, FBN2, CLASP2, SEMA5A, DDAH1, ATP2B1, YTHDF2, TMEM156, SEC24A, DYNC2H1, SESN3, ARHGAP18, SP110, TXNIP, PLXNA2, MTURN, HBEGF, VPS26C, MAP3K12, ZDHHC9, CCNA1, ZBTB4, SHANK1, RPS21, MTHFD2, PKIA, S100A6, CBL, NEK11, TRIB2, SMC1A, MYEOV, MFAP3, PDCD1LG2, NARS2, SLC6A15, UXS1, CAND2, FIGN, ELL2, CSNK1A1, CCND2, TMED9, NXPE3, OPA1, HDLBP, SUB1, DCAF16, LAMC2, RARB, ITPRIPL2, SYNRG, EIF4A2, LETMD1, CAMKK2, SHOX2, STT3B, B4GALT6, ANK2, CDCA7, MEGF9, BID, TMF1, LATS2, VEGFA, DCAF7, TNPO1, MGAT2, LAMC1, RHBDL2, TPGS2, SH2B3, FGF1, FRMD4B, ANKRD13C, NXT2, PPHLN1, FBXW7, EIF2S3, HOXB5, LEMD3, CREBL2, MATR3, LYRM2, LGALSL, DOK4, IFFO2, PER3, CPSF6, HFE, KLHL18, GABPA, PSG1, UBXN2B, PDE2A, GSE1, RSPRY1, SNX12, ERLIN2, LMO7, WWP1, NEGR1, SGPL1, CALM3, SNAP29, SFMBT1, CKAP4, DDR2, CTH, SLC35D1, PIK3CD, SMCHD1, TCERG1, LYRM1, FAM111B, RASGRF1, TTC14, SERTAD2, TAPT1, ERRFI1, C17orf100, CHD2, NDRG1, RAB11B, BNIP2, ASRGL1, SH3BP2, CNOT8, SHANK2, CDC14A, RO60, SIGLEC15, SPIRE1, PTPRD, QTMAN, PPP1R3B, SACM1L, ZNF207, ZNF586, ST3GAL1, SLC7A11, C5orf22, KIF5B, SNRPA1, NME6, LRRC41, NDRG4, PDLIM5, MCAM, ARHGAP22, SLC11A2, POMP, PHACTR4, DRAM2, MAN2A1, ZNF621, MYO1B, IL7R, RAB27A, SLC38A2
Column: pone.0022508.s013.xls-gcrmadata_051810_miR7tx_LR0_5FD-Gene_Symbol_1
Caption: relative levels of mRNAs present were determined by Affymetrix microarray analyses (HG-U133 Plus 2.0; **Tables S9**)  Differentially expressed genes between miR-7 transfected and negative control transfected HEY cells. Differentially expressed genes (fold change ≥1.4, 5% FDR) in miR-7 transfected cells compared to miR-NC transfected cells. ‘Probeset ID’ refers to Affymetrix HG-U133 Plus 2.0 probeset identifier. ‘Gene Symbol’ shows the official gene symbol for the corresponding Probeset ID. ‘log difference (miR7-miR-NC)’ refers to the difference between average log2 signal values of miR-7 transfected group and the miR-NC transfected group. ‘q-value (%)’ shows the false discovery rate calculated using the SAM algorithm. Targets of miR-7 predicted by miRanda (M), TargetScan (TS), and PicTar (PT) programs are also shown.(XLS)  Click here for additional data file

Genes (64): UBLCP1, STRN3, KLF4, TCF4, SHANK2, PIK3CD, PDE4D, WASF3, EHD1, G3BP2, CLASP2, FAM107B, WWP1, POLE4, XIAP, SLC38A2, CALU, LYSMD3, AGO1, PAPPA, RAB11FIP5, LEMD3, CKAP4, SKP1, SUSD6, SMC1A, TRMT13, CUL5, USF3, OGT, FAM168B, KDM7A, SMG1, RAF1, PHACTR4, PAX6, ARL4C, GSE1, MEGF9, FBXW2, SLC5A3, KBTBD2, NXT2, TFRC, CTDSP2, DDIT4, IRS1, COXFA4, SLC25A15, TMED9, KMT5A, PTAR1, ABI2, CNOT8, C5orf22, CAMK2D, PSME3, QTRT2, HDLBP, GJC1, EGFR, BRWD1, EXOSC2, BACE1
Column: pone.0022508.s013.xls-gcrmadata_051810_miR7tx_LR0_5FD-miR-7tgts_TS_Conserved; pone.0022508.s013.xls-gcrmadata_051810_miR7tx_LR0_5FD-miR7tgts_TS

Genes (223): DDIT4, FRMD6, TFPI, DET1, SLC5A3, SLC71A2, THBS1, NIN, NDRG1, FAM168B, RYK, NUDCD3, TAF4B, VGLL4, LYSMD3, POLE4, TCF19, RSU1, PAK1, TIMM50, ATXN3, CNOT8, TRIM23, ARSB, SMC1A, AGO1, PAX8, GALNT7, KDM7A, G3BP2, ARL4C, FIGN, APOL6, LIFR, CAMKK2, SLC38A2, SMG1, IRS1, SH2B3, SLC35A5, PPP2R1B, CBS, ZDHHC9, CALM3, CKAP4, PTAR1, ABHD13, ACO2, GSE1, INPP5B, TMED10, NAGA, RUNX2, TAP2, GPAM, SLC39A11, OSBPL1A, ANTXR1, KMT5A, GLO1, OGT, YIPF5, TMED9, RAF1, BRWD1, DCDC2, ARF4, NOTCH2, CAND2, UBE2J1, DAZAP2, TRIM25, SKP1, PIK3CD, R3HDM2, ABI2, TGIF2, PLOD1, TFRC, GID4, PLOD2, ZFAND5, MEGF9, TPGS2, LEMD3, THAP12, RAB3IP, ADAM19, HDLBP, C11orf68, FRMD4B, MFAP3, ZNF621, SEC24A, SHANK2, KLHL18, ATP2B4, PAPSS2, LUC7L2, GBP3, RFLNB, SDE2, PDE4D, SEL1L, DTNA, TSPYL1, PRKD3, YARS1, ANKRD50, SH3BP2, INTS6, AHNAK, EXTL2, TRIM52, BACE1, TMF1, TGFA, SLC7A2, EIF2S3, KLF4, LIMD1, PRRG1, COL5A2, UNC119B, MICALL1, SAV1, EXOSC2, PPP1R3B, SLC4A7, SPIN3, CDK6, HFE, TRIM14, DYNC2H1, CTDSPL, CLIC4, ZBTB4, HIPK1, SNAP29, QTRT2, CUL5, HOXB5, USF3, CDC14A, STRN3, SERTAD2, SMC2, LAMC1, CCND2, FTH1, TCF4, ANKRD28, COXFA4, CLASP2, CRTAP, EHD1, CHD2, FAM107B, SUB1, ITCH, AK5, PLXNA2, SLC1A3, PAX6, PICALM, CD109, NXT2, GJC1, SUSD6, SLC6A15, FBXW2, H6PD, CBL, UBAP1, CAPZA1, RBSN, PLEC, RNF114, MTURN, PHACTR4, TRIB2, TAPT1, SCARB2, KBTBD2, C5orf22, NQO1, SNX13, SMCHD1, EIF1AX, SLC25A15, CTDSP2, POLE3, WWP1, NAV1, TCERG1, NID1, PSME3, GLUL, CAMK2D, PRKAA2, WASF3, TRMT13, ERLIN2, GREM1, CALU, NRP1, TTC9, PTPRD, PAPPA, FSTL1, PRKAA1, UBLCP1, ANKRD13C, EGFR, RFFL, LOXL2, GBP1, DPYSL3, CAV1, CAND1, RAB11FIP5, XIAP, YOD1
Column: pone.0022508.s013.xls-gcrmadata_051810_miR7tx_LR0_5FD-miR-7tgts_TS_Notconserved

Genes (207): GSE1, TFDP1, SEC24A, GSPT1, CASP1, POLE4, HK2, CDC14A, DPYSL3, BACE1, G3BP2, C11orf24, YIPF5, RNF38, TRIM52, SCARB2, PRKD3, APLP2, CTDSPL, STRN3, MTMR1, UBLCP1, SLC38A2, TFRC, BCCIP, SLC25A15, GREM1, NIN, CBS, CAND1, LEMD3, EXOSC2, ERLIN2, EHD1, NAPG, NOTCH2, NAF1, SHANK2, PAX6, DDIT4, KIF5B, GID4, FAM168B, FRMD4B, CALM3, NRP1, HOXB5, LIMD1, TMED10, SDE2, ZMYM2, LYPLA1, FAM13A, PLOD1, ERP44, ZDHHC9, PBX1, TFPI, UBE2J1, RAB11FIP5, SKP1, SLAIN2, CUL5, CXCL2, CAMKK2, CAPZA1, PAX8, ARF4, ZBTB4, RNF114, CNOT8, NID1, BRWD1, PLAAT3, HIPK1, ASPH, INPP5B, CAMK2D, SEL1L, IRS1, TRIM23, DYNC2H1, SMC2, ANK2, ZC3H13, R3HDM2, SPIRE1, NAV1, EGFR, C5orf22, SLC4A7, TIMM50, NMNAT2, GALNT7, WASF3, NCK1, TAF4B, GJC1, ZFHX4, SLC7A2, ACER3, BLTP3A, PDLIM5, TCERG1, TSPYL1, SMC1A, TCF4, TM9SF3, QTRT2, SIRPB1, RPS24, PSME3, HDLBP, CLIC4, ARSB, TMEM68, PICALM, SPATS2L, SLC39A11, ERI2, COL5A2, NXT2, NUCKS1, HEATR5B, DCAF7, PDE4D, KDM5B, AGPS, SUSD6, SOCS7, YOD1, TBCD, LUC7L2, KMT5A, CLASP2, PHF20L1, ZFC3H1, IPO7, TUBE1, PIK3CD, ABHD13, AHNAK, DAZAP2, MEGF9, MICALL1, AIG1, SMAGP, ZNF207, RYK, PHACTR4, CCNA1, SORBS1, ITCH, EPHB1, SAV1, PRRG1, OGT, GLO1, COXFA4, RSU1, FSTL1, POLE3, ANKRD28, UBXN2B, NQO1, SLC71A2, SMG1, CKAP4, PAK1, COL13A1, TRMT13, MGAT2, VGLL4, TMED9, SACM1L, TAF15, FAM217B, ATP2B4, NUDCD3, TRIB2, KBTBD2, TPGS2, C11orf68, DET1, DTNA, PPP2R1B, SERPINH1, TGFB2, SLC35A5, RBSN, ACO2, EPHA4, RANBP10, KLF4, CHAC1, SLC6A15, RFFL, RELA, GPAM, TM4SF1, PTPRD, CAV1, MORN2, TGFA, RAF1, EIF2S3, CALU
Column: pone.0022508.s013.xls-gcrmadata_051810_miR7tx_LR0_5FD-miR-7tgts_miRanda

Genes (40): AGO1, SHANK2, CAPZA1, PAPPA, STRN3, PSME3, HOXB5, TCERG1, UBLCP1, POLE4, NCEH1, WWP1, LEMD3, THBS1, OGT, KLF4, PLEC, ITCH, NXT2, ARF4, SKP1, TFRC, TMED9, SLC38A2, GALNT7, KMT5A, ARL4C, G3BP2, CKAP4, ZBTB4, CALU, TRMT13, BACE1, DDIT4, PDE4D, RNF114, RAF1, SLC4A7, CAND1, CNOT8
Column: pone.0022508.s013.xls-gcrmadata_051810_miR7tx_LR0_5FD-miR-7tgts_PT; pone.0022508.s013.xls-miR7tfx_HEY-miR-7tgts_PT

Genes (688): BAG4, RNF38, FAM241A, SOCS4, ZFC3H1, TIFA, KDM5B, RPS23, ITCH, SMAGP, PAPSS2, PYGO1, ITPRID2, TLE1, PHC2, NAF1, BRWD1, TBL1XR1, NID1, SLC39A11, SHOX2, SOS2, GLT8D2, AGPS, ATXN3, TMEM68, EGFR, FMNL3, PAX6, USP15, CASP1, CAV1, PPP1R3B, PNN, TPGS2, CBL, ANK2, TMEM41B, HNRNPDL, ERAP1, TAP2, ANKRD50, EVI2A, BID, WASF3, SLC11A2, SAV1, PRKD3, POLE4, SNRPA1, EHD4, TLE4, PBRM1, SLC7A2, FAM217B, SLC19A2, TRIM8, SHMT2, ST6GAL1, TAF15, TUBE1, ELF4, TBCD, CCN6, SH2B3, YIPF5, MAT2A, ERLIN2, SIX4, GBP1, GMEB1, THAP12, DCDC2, CBX3, PPP6C, BCCIP, C9orf85, COL27A1, FBN2, PARP8, TMEM156, GPAM, NXT2, LAMC1, DZANK1, ADAM19, MRPS35, EIF4A1, RUFY2, ABHD13, HEATR5B, RPL37A, FRMD6, EMP1, PSG1, LRRC37B, TIMM50, FAM174A, RFFL, LRPPRC, QTRT2, R3HDM2, FAM168B, SH3D19, LITAF, XIAP, SF1, NARS2, CALM3, PTAR1, GRB10, RNF5, TGFBR2, PPHLN1, CLEC11A, PDLIM5, HOXB5, SPIN3, PLPP3, CTPS2, USF3, PPP2R1B, UBAP1, SLC35F5, PPP2R2D, PIK3C2A, H6PD, PPP2R5C, CCDC92, SLC38A2, ARL4C, DYNLT2, NRP2, FAM111B, UBE2D1, ZFHX4, SLC35D1, POMP, CXCL8, LOXL2, GLO1, TXNIP, SNX12, SLC5A3, MBP, SIGLEC15, AK5, PSME3, PAPPA, DCAF16, NUFIP2, KIF5B, RAB27A, SNAP29, NDE1, LPAR3, NFIA, RBM25, MIMS2, COL5A2, ACSL1, BTN3A3, TSPAN6, MAN2A1, ARMC9, DNAJB5, CDKN1B, ADHFE1, CDCP1, NMNAT2, FBXW2, IRS1, RAF1, BTN3A2, PDE4D, LYRM2, PMEPA1, SORBS1, C2CD3, NPAS2, EZH2, G6PC3, APOL3, LETMD1, RAB3B, SH3BP2, ICAM1, GBP3, RSU1, MRTFB, UBE2W, LIFR, GCA, ASRGL1, ERP44, ERI2, S100A6, MED12L, NEK11, MMP14, POLA1, PXK, RGS3, DDAH1, UBLCP1, CILK1, SPRY2, PAPPA2, MYO1B, NDUFB2, GSE1, IFI44, ERRFI1, UQCC1, PICALM, GALNT7, ZMYM2, SYNE3, VIM, SMC2, EPB41L1, COG2, SLC44A5, TGM2, LRRFIP2, LRRC41, GLA, PSAT1, CSTF3, HSPA9, SFMBT1, PLXNA2, SEL1L, SEMA5A, NFKBIZ, YOD1, ARHGAP18, TCERG1, RNFT1, SPON1, LYPLA1, INTS6, KANK2, TRIM52, FAM107B, IFT25, CXCL2, UNC119B, TNIP1, CHD2, EXOSC2, NDC1, SHANK1, SPP1, MTHFD2, ASPH, PAK1, GID4, NT5E, AFDN, LUC7L2, PLOD2, KLF4, SERTAD2, DYNLL2, PWP1, CCND2, DESI1, RPS21, PIK3CG, SLC1A4, TFPI, AGO1, ST3GAL1, EHD1, CDC42EP3, DPYSL3, CLASP2, SPIRE1, VLDLR, ALOX5AP, TM9SF3, TCF19, VEGFA, CTDSPL, DAZAP2, DIXDC1, CHAC1, PTPN18, PHTF1, NME6, CALU, MARCHF5, NHLRC3, EXOSC6, PDE5A, FUBP1, ANKRD28, SMCHD1, KLHL18, VEGFC, GLUL, NDRG1, CLIC4, GPR161, BLTP3A, ASS1, SACM1L, DDIT4, DYNC2H1, ST8SIA1, CBS, BTN3A1, B4GALT6, NRP1, NUPR1, ZC3H12C, PHLDA1, ADO, LAMB3, TRIM14, ZNF586, ME1, CNOT8, OSBPL1A, ATP2B1, FMR1, C5orf22, CTDSP2, COL13A1, HDLBP, MED25, NDRG4, MTSS1, RNF149, SHANK2, CHML, PTX3, MEGF9, METRNL, GXYLT2, SDE2, HAUS6, KLHDC10, EIF4A2, SPATS2L, TMEM183A, SLAIN2, EPHB1, LYSMD3, TCF4, MYLIP, ATP2B4, CCRL2, CNRIP1, CAMKK2, VGLL4, RELA, DHFR, GATC, CEP89, CPSF6, SMC1A, RCAN3, ADAMTSL1, RAD51B, KLF3, POGLUT1, TMEM267, RING1, TFRC, RO60, SLC4A7, BMP2, PCK2, IL1B, LMO7, FRMD4B, FSTL1, UQCRC2, TRIM25, MAP3K12, DLG1, LATS2, RARB, CEP120, MGAT2, MYEOV, OGT, DNAH5, FGF1, MOSMO, RYK, ZC3H13, ARF4, THBD, SLC7A11, AHNAK, MGLL, ATP8B1, STRN3, DOK4, DDX21, CDK6, MCAM, ZFAND5, TNPO1, NEGR1, SYNRG, LIMD1, DCAF17, PLAAT3, DACT1, RAB3IP, MTMR1, HSPA13, ABI2, PPM1A, IPO7, SLC4A5, ARHGDIA, FIGN, GJC1, MICALL1, USP46, CREM, SEC24A, DCTN1, HK2, IL7R, EIF2S3, YBEY, ARHGAP22, ZBTB4, SUPT16H, NAGA, IGFBP3, VMP1, NQO1, RASGRF1, CAPZA1, CD109, PLOD1, SP110, DTX3L, CFL2, HIPK1, SLC1A3, TP53INP1, RABGGTB, CDCA7, RNF114, SEPTIN10, BMERB1, ARSB, DCAF7, QKI, CDS2, IFT57, MFAP3, FAM13A, MARK1, CDC14A, SNX13, ADAMTS6, PHACTR4, EXTL2, RANBP10, SUSD6, IQCK, TIMP3, SNCAIP, SLC35A5, CTH, CUL4A, CUL5, MKX, FTH1, C17orf100, NUCKS1, CFAP54, PTPRD, MARCHF6, GRPEL2, INPP5B, ELL2, RPS24, GABPA, KMT5A, PHF20L1, SERPINE2, SOD2, ITPRIPL2, NUDCD3, ZNF207, NAPG, TTC9, PRICKLE1, CRTAP, UBE2J1, SRI, SLC71A2, SLC44A1, KCTD12, WWP1, LAMC2, IFFO2, PDE2A, CALM1, HFE, SERPINH1, RHBDL2, DNAAF4, CSNK1A1, PRRG1, ZNF791, PRKAA1, CREBL2, SCARB2, GFOD1, GLYR1, PDPN, RABIF, NAP1L1, TAPT1, SGPL1, BNIP2, ZNF419, PRLR, POLR1E, TIGD1, FN1, WIPI1, TM4SF1, NOTCH2, SLC25A15, ANKRD13C, CUL3, SFRP1, APLP2, GREM1, IL1RAP, UXS1, FAM216A, PATJ, KCNG1, TAF4B, FAM161A, NXPE3, EMP2, FGFR1, PIK3CD, LPCAT3, CMTM7, MXI1, SLC6A15, CCNA1, PLEC, RRM2, TTC14, DPP4, ATG7, OPA1, OGA, RBSN, PBX1, CKAP4, STT3B, ZBED4, SEC61A2, SUB1, CEP19, DDR2, SIRPB1, MORN2, RWDD2B, SMG1, QTMAN, PRTG, WARS1, SLC4A8, ZDHHC9, ACER3, SPRED1, NCEH1, C11orf24, TSPYL1, PRKAA2, LGALSL, C11orf68, ALDH1L2, RAB11B, PDCD1LG2, BACE1, TFDP1, DRAM2, MED28, BRD3OS, PAK3, DOCK4, FBXW7, CMTR2, PIK3CB, KIRREL1, EIF1AX, UBXN2B, LYRM1, TMF1, AIG1, TIPARP, G3BP2, KDM7A, YRDC, KBTBD2, COXFA4, TRIB2, ANTXR1, ASNS, TGFA, SPX, KLHL27, CACUL1, DTNA, TMED9, MATR3, MTURN, PNPLA3, GFPT2, MTHFS, NAV1, SOCS7, RUNX2, APOL6, TARS1, ACO2, NCK1, GSPT1, EIF1, ETF1, ZFP36L2, TRMT61B, RSPRY1, VPS26C, CHST14, PDE4DIP, IL7, RFLNB, MOB1A, CARD8, TGFB2, CAND1, HEY1, SKP1, PRR16, TMED10, AVL9, DET1, YARS1, POLE3, TGIF2, EPHA4, RAB11FIP5, SLC20A1, TMEM158, SLC30A7, PER3, TCF7L2, PAX8, AKAP12, VDR, SESN3, TMEM45A, PHGDH, LEMD3, HBEGF, NIN, CAND2, ERCC1, ZNF426, TRMT13, TRIM23, ZNF621, YTHDF2, PKIA, EXO1, CXCL1, CAMK2D, THBS1
Column: pone.0022508.s013.xls-miR7tfx_HEY-Gene_Symbol

Genes (209): LEMD3, SIRPB1, FAM13A, ATP2B4, SKP1, PICALM, FRMD4B, POLE3, C5orf22, DPYSL3, BCCIP, BRWD1, SLC71A2, SLC35A5, HEATR5B, IRS1, EPHB1, EIF2S3, TIMM50, CAV1, PAX8, ACER3, SMC1A, NUCKS1, RPS24, COXFA4, TRIM52, NMNAT2, SMAGP, UBXN2B, TRIM23, ZFHX4, IPO7, NUDCD3, SUSD6, PBX1, TFDP1, QTRT2, RSU1, RYK, HDLBP, HK2, PPP2R1B, CASP1, ACO2, SACM1L, SLC7A2, GSPT1, PIK3CD, ITCH, TRMT13, SCARB2, MTMR1, KBTBD2, CALU, SLC6A15, SLC38A2, PTPRD, KLF4, SORBS1, LYPLA1, GID4, BLTP3A, TGFA, DAZAP2, TMED9, EHD1, RNF114, PDLIM5, AGPS, ANKRD28, SHANK2, MICALL1, OGT, NAF1, DCAF7, GSE1, ABHD13, APLP2, CXCL2, DET1, CAMK2D, ZFC3H1, SEPTIN10, KDM5B, TPGS2, FAM168B, TMEM68, TGFB2, EGFR, SMC2, SDE2, INPP5B, NAV1, VGLL4, SEC24A, RELA, PSME3, NQO1, SPIRE1, ZMYM2, COL5A2, CBS, UBE2J1, CTDSPL, SEL1L, YOD1, KIF5B, PAK1, ANK2, STRN3, PLAAT3, KMT5A, RAF1, NAPG, MORN2, SPATS2L, CCNA1, WASF3, R3HDM2, PAX6, SOCS7, PLOD1, UBLCP1, MARCHF5, COL13A1, TCERG1, ERP44, PRRG1, YIPF5, TUBE1, CALM3, DDIT4, TRIB2, CUL5, TAF15, RNF38, GJC1, NIN, G3BP2, AHNAK, FSTL1, GALNT7, LIMD1, SLC25A15, FAM217B, TCF4, SMG1, NOTCH2, SLC39A11, ERI2, TBCD, ZDHHC9, SLAIN2, DTNA, C11orf24, PDE4D, POLE4, TM9SF3, DYNC2H1, ZC3H13, MGAT2, CLASP2, ARSB, RBSN, EXOSC2, NXT2, TAF4B, CKAP4, TFRC, NCK1, HIPK1, TM4SF1, GPAM, CHAC1, CLIC4, RAB11FIP5, EPHA4, NRP1, TSPYL1, SLC4A7, TMED10, SAV1, ASPH, CNOT8, BACE1, PRKD3, GREM1, RANBP10, SERPINH1, CAMKK2, ARF4, ZBTB4, MEGF9, C11orf68, GLO1, CAND1, AIG1, TFPI, ZNF207, CDC14A, PHACTR4, HOXB5, PHF20L1, LUC7L2, RFFL, CAPZA1, NID1, ERLIN2
Column: pone.0022508.s013.xls-miR7tfx_HEY-miR-7tgts_M

Genes (60): SMG1, NXT2, LEMD3, GJC1, PSME3, SKP1, CALU, AGO1, WWP1, EGFR, FBXW2, PHACTR4, TFRC, PAX6, WASF3, KBTBD2, KMT5A, ABI2, POLE4, LYSMD3, TCF4, SLC38A2, G3BP2, EHD1, SHANK2, RAF1, RAB11FIP5, HDLBP, XIAP, CTDSP2, PTAR1, SLC5A3, MEGF9, CNOT8, EXOSC2, DDIT4, ARL4C, IRS1, KLF4, SMC1A, SLC25A15, CUL5, QTRT2, OGT, CLASP2, STRN3, CKAP4, PAPPA, TMED9, UBLCP1, BACE1, FAM168B, CAMK2D, KDM7A, COXFA4, PIK3CD, BRWD1, TRMT13, C5orf22, PDE4D
Column: pone.0022508.s013.xls-miR7tfx_HEY-miR-7tgts_TS

Paper: PMC3141058 (part 8 of 8)
